Paper: PMC12082418
Source: Rummagene, which extracts columns of genes from supplementary tables. Genes are given as human symbols even where the study used another organism, and not in the table's order.

Column: APJCP-26-279.nxml-Table_2-Gene; APJCP-26-279.nxml-Table_3-Gene
Genes (5): CTLA4, FCGR2B, IL10, PDCD1, PTPRC
